Paper: PMC8671639
Source: Rummagene, which extracts columns of genes from supplementary tables. Genes are given as human symbols even where the study used another organism, and not in the table's order.

Column: mmc2.docx-23-Proteins
Genes (8): CCL23, CCL3, TNFSF14, CD40, CXCL11, CXCL8, SIRT2, SULT1A1
